Gene lists read by software from the paper's tables and supplementary files (Rummagene). Names were converted to human gene symbols, whatever the organism studied; row order is not kept.

Genes (5): FRMD8, HPGD, MAPRE3, P4HA1, STMN1
Column: fimmu-11-00033.nxml--Protein
Caption: existing GWAS studies using MAGMA, and identified 622 genetic risk factors for PD (Supplemental **Table 3**)  Concordance between differentially expressed genes in human PD and proteins in αSynAgg-treated microglia (related to Figure 4C)HIMGA2P4HA1FRMD8STMN1FBX022HPGDMAPRE3

Genes (617): ABCA3, ABCB9, ABCF3, ABHD12, ABRAXAS2, ACBD4, ACMSD, ACVR2A, ADAM15, ADAM33, AGAP1, AGER, AGPAT1, AIF1, AKAP12, AKAP7, ALKBH5, ALOXE3, ANKLE2, ANKRD2, ANKRD34B, ANO2, ANTXR2, AP2M1, ARAP3, ARG2, ARHGAP18, ARID3B, ARMH3, ARRDC4, ART3, AS3MT, ASB1, ASF1A, ASH1L, ATF6B, ATF7, ATG14, ATP11B, ATP1B2, ATP4B, ATP5MC2, ATP6V0A1, ATP6V1D, ATP6V1G2, ATPAF2, B3GALNT1, B3GNT5, BCKDK, BCL7C, BIN3, BIRC6, BLNK, BORCS7, BRD2, BST1, BTBD2, BTNL2, C10orf62, C10orf90, C18orf63, C1QL1, C2, C4A, C5orf24, C8orf58, CAB39L, CACNA1B, CAMK2D, CAMLG, CAMP, CAMTA1, CARHSP1, CARMIL1, CATSPER3, CBS, CC2D2A, CC2D2B, CCAR2, CCDC158, CCDC62, CCDC69, CCDC77, CCHCR1, CCKBR, CCNJ, CCNT2, CCR10, CCR9, CCSER1, CCT3, CD38, CD68, CDC25A, CDK10, CDSN, CEACAM21, CEACAM4, CFAP95, CFB, CHADL, CHRNB1, CLCN3, CLEC19A, CLK3, CLN8, CLVS2, CNGA4, CNTN1, CNTNAP1, CNTNAP4, COASY, CPLX1, CRHR1, CSNK1G2, CTF1, CTIF, CTSB, CXCR6, CYP17A1, CYP1A1, CYP1A2, CYP21A2, CYRIB, DARS1, DCAF12, DCC, DCDC2, DCST1, DCST2, DCUN1D1, DDRGK1, DDX39B, DDX46, DGKQ, DLG2, DLG5, DLGAP5, DNAAF9, DNAH11, DNAH17, DNAH8, DOT1L, DPM3, DPY30, DRC3, DRG2, DSCAM, DVL3, DXO, DYNC1I1, ECI1, EDC3, EEF1AKMT2, EFNA1, EFNA3, EFNA4, EFTUD2, EGFL8, EGR3, EHMT2, EIF2B5, EIF2S1, EIF4A1, ELL, ELOVL3, ELOVL7, EP300, EPB41, ERCC8, FAM151B, FAM167A, FAM171A1, FAM171A2, FAM184A, FAM47E, FAM53B, FANCA, FASTKD5, FBRSL1, FBXL19, FBXL5, FBXO34, FCGR2A, FDFT1, FGF11, FGF8, FGFRL1, FIGN, FKBPL, FLII, FRA10AC1, FSD1L, FXR2, FYCO1, FYN, GAK, GALC, GARIN2, GATA4, GBF1, GCH1, GFRA4, GGCT, GID4, GIN1, GJC1, GLT8D1, GNAO1, GNL3, GOLGA3, GON4L, GOSR2, GPATCH8, GPNMB, GPR6, GPR65, GPRIN3, GPSM3, GRIA1, GRK5, GRM7, GRN, H1-6, H2AC1, H2AC12, H2AC13, H2AC14, H2AC15, H2AC6, H2BC1, H2BC12, H2BC13, H2BC14, H2BC15, H3C10, H4C11, H4C12, H4C3, HDHD2, HES7, HEXIM1, HEXIM2, HFE, HIGD1B, HIP1R, HK1, HLA-DMA, HLA-DMB, HLA-DOA, HLA-DOB, HLA-DQA1, HLA-DRA, HLA-DRB1, HOGA1, HSD17B1, HSD3B7, HSPA1A, HSPA1B, HSPA1L, HSPA6, HYCC1, IDUA, IER3IP1, IGF2BP3, IGSF9B, IL6, INPP5F, IP6K2, IQGAP2, IRAK2, IRF4, ISYNA1, ITGA2B, ITGA8, ITIH1, ITIH3, ITIH4, ITPA, ITPKA, ITPKB, JADE2, JAM3, KANSL1, KAT8, KCNIP4, KCNN3, KCNQ5, KDM5A, KIF3C, KLF7, KLHL7, KMT5A, KRTCAP2, KTN1, L3MBTL2, L3MBTL4, LACTB, LAMA2, LAMP3, LAMTOR2, LCE3A, LCE3B, LCORL, LCT, LDB1, LGALS3, LINGO3, LLGL1, LMBRD1, LMNA, LRRC1, LRRC4, LRRK2, LSM11, LSM2, LSM7, LST1, LTA, LTB, LTK, LZTS3, MAEA, MALSU1, MAP3K14, MAP3K19, MAP4K4, MAPK1IP1L, MAPT, MBD5, MBNL2, MCCC1, MCF2L2, MCM6, MCM9, MCUR1, MDGA2, MED17, MEMO1, METTL21C, MEX3A, MGAT5, MICB, MIEF2, MLX, MMRN1, MNAT1, MORN4, MPDU1, MPHOSPH9, MRS2, MTMR7, MUC19, MUSTN1, MYO15A, NAGLU, NCR2, NCR3, NDC1, NDUFAF2, NDUFV3, NEIL2, NEK4, NELFE, NEU1, NFKBIL1, NINL, NKX2-5, NLGN2, NLRC4, NMD3, NME6, NOLC1, NOTCH4, NPM3, NSF, NUCKS1, NUP42, NUP54, NUS1, OGA, OPCML, ORAI3, ORC3, ORC4, PACRG, PALS1, PAM, PBRM1, PBX2, PBXIP1, PCBD2, PCED1A, PCGF3, PDE10A, PDE4D, PDLIM2, PER1, PGS1, PITPNM2, PITX3, PKHD1, PKNOX1, PLCD3, PLEKHH1, PLEKHH3, PLXNA4, PM20D1, PMM2, PMVK, PNRC1, POLR2A, POM121L2, PPCDC, PPIP5K2, PPM1A, PPM1L, PPRC1, PRDM2, PROM1, PRSS16, PRSS3, PRSS36, PRSS53, PRSS8, PSMB8, PSMB9, PSMC3IP, PSORS1C1, PSORS1C2, PTCHD4, PTPRA, PTPRN2, PUM1, PYGB, PYGO2, R3HDM1, RAB25, RAB29, RAB3GAP1, RAI1, RANGAP1, RAP2A, RBMS3, RCAN2, RDH10, RDH11, RDH12, RETREG3, RGS10, RILPL2, RIMBP2, RIT2, RNF40, RNF5, RNPS1, ROBO2, RPAP1, RPL7, RPP25, RPRML, RPS6KA2, RUSF1, SAMD4A, SAR1B, SASH1, SAT2, SATB1, SCAMP5, SCARB2, SCCPDH, SCGN, SCN2A, SEC23IP, SEC24A, SEMA4A, SEMA7A, SENP3, SERPINI1, SETD1A, SGCZ, SH3GL2, SHANK2, SHBG, SHROOM3, SIGLEC1, SIPA1L2, SKIC2, SKOR2, SLC17A1, SLC17A3, SLC17A4, SLC25A44, SLC26A1, SLC2A13, SLC30A6, SLC35F1, SLC35G6, SLC41A1, SLC44A1, SLC44A4, SLC45A3, SLC49A3, SLC4A11, SLC50A1, SLC5A2, SLC6A13, SLC9A9, SMIM15, SNCA, SND1, SOBP, SOCS4, SOCS6, SORBS3, SOX15, SPAST, SPATA19, SPATA2L, SPATA32, SPCS1, SPEM1, SPEM2, SPIRE2, SPPL2B, SPPL2C, SPTSSB, SRD5A2, SREBF1, SRSF12, SSBP4, SSR2, STBD1, STH, STIMATE-MUSTN1, STK39, STX1B, STX4, SYNE1, SYT11, SYT17, TAP1, TAP2, TCF25, TFDP1, THG1L, TIAL1, TMEM102, TMEM132C, TMEM163, TMEM175, TMEM229B, TMEM256, TNF, TNFSF12, TNFSF12-TNFSF13, TNFSF13, TNS1, TNXB, TOM1L2, TOX3, TPM1, TPP2, TRERF1, TRIM46, TSACC, TSBP1, TTC27, TUBG1, TUBG2, TXNDC15, UBAP2, UBE2R2, UBL7, UBOX5, UBQLN4, UBTD1, UBXN4, UGT2A1, UGT2A2, UST, UTRN, VAMP2, VAMP4, VARS1, VIT, VKORC1, VPS13C, VPS16, VPS37A, VPS9D1, VSTM5, VTI1B, WDHD1, WDR4, WHR1, WNT3, WNT9B, YIPF1, YIPF4, ZBED11, ZBTB21, ZBTB4, ZBTB7B, ZDHHC14, ZFR, ZFYVE16, ZNF165, ZNF276, ZNF391, ZNF423, ZNF518A, ZNF589, ZNF629, ZNF646, ZNF668, ZRANB3
Column: Data_Sheet_3.xlsx-Sheet1-Supplemental_Table_3_PD_MAGMA_risk_gene_list
Caption: of existing GWAS studies using MAGMA, and identified 622 genetic risk factors for PD (**Supplemental Table 3**)  Click here for additional data file

Paper: PMC7006296
